Paper: PMC4807727
Gene lists read by software from the paper's tables and supplementary files (Rummagene). Names were converted to human gene symbols, whatever the organism studied; row order is not kept.

Column: NIHMS766484-supplement-2.xlsx-Log2FC_0_7P_0_05-SYMBOL
Genes (671): JADE1 HRAS VGF TERF1 MT1M FEZ1 MESP1 TMEFF2 SYT7 BHMT CYP4X1 FGB GRAMD2B AASS SEC14L5 ARMH4 SLC44A1 TMEM59L MAPK10 SMIM14 CHST4 HLA-B NTS ANG FBN3 SMIM43 SFRP1 CACNA1H HSD3B1 H1-2 ZNF593 EFEMP1 IRF2BPL SEMA5B KCNMA1 FBLN2 GNG7 USP3 HYAL1 TAP2 TAPBP SP8 CHGA HS3ST3A1 SEMA4D PMEL SOCS2 NSDHL EPOP UQCR10 TJP3 EMP1 UTP14A SLC30A3 RFTN1 NAPRT SBK1 RNF43 DHCR24 HRC SLC25A16 PLPP3 CYP26A1 USP44 CXCL6 WARS1 SCARB1 CXCL1 MATK VAT1L RNF24 CLIP3 TGFBI LRRN1 SERPINF1 KCNQ2 CTSH H2AC25 PRDM1 MUC1 ERRFI1 SALL2 SPOCK1 SLC16A2 ANXA3 GON7 CDH3 AIF1 SUN2 CYBA DPH6 PCYT2 ARHGEF19 ZNF219 FABP5 CXCL16 XAGE2 IFITM1 PRPH IFT27 SOX3 KIF1A GAD1 TXNDC12 ASRGL1 PGM1 SPP1 TRERF1 CDC42EP5 MICB EVI5L SIPA1L2 OVOL2 TAC3 TNNI3 ACBD7 INHBE OLFM1 DCPH1 PHC1 ERBB2 PANX2 MMP23B LIPG KCNG3 ENPP2 FDFT1 STC2 WLS OLIG3 FAM167A BNIPL SH3GL2 RGS17 TYRO3 GALNT12 UNC5A DRD4 HSPA1B TSC22D3 RTN1 DLL1 UHRF1 CPZ NKD2 GALE CA2 HES6 VPS37D LMNA CYP2S1 CLDN10 SOX2 STOX2 IRS2 VASN BNIP3L FGFBP3 RRP36 MTM1 MARVELD3 BCAT2 GSTO2 PTPRF CD9 SHISA2 BCAS4 HES4 CBX2 ACADVL KMT5B IGFBP6 PXYLP1 PIR ARHGAP44 MT1A RXRA CAMK2N1 GPSM1 TMEM245 C12orf56 SYT13 DHCR7 SLC7A5 CPT1C PRXL2A PSIP1 ARHGDIA CRYBA1 RALGPS1 PSMB8 EFNB1 JPH3 IDI1 RNLS ACLY MFAP2 WDR54 TRIB2 CA14 APLNR TJP2 CA11 KIT CRYAA STOM IGFBP3 SLC7A3 DDR1 MRS2 PINK1 VWF ANKRD24 BTG1 PEA15 DTWD2 MDK RHOB GSTA4 SMARCA2 NPTX2 MTA3 FGF8 KCNK12 MID1 REEP6 FBN2 CYB5R2 ANGPTL4 CNRIP1 MMP25 SORL1 SIX5 PRSS8 PNCK SH3KBP1 DLX5 MAP1B FOXO1 HLA-DOA PCSK9 COL9A1 SC5D RBM3 WDR72 RAB25 RNF14 DACT1 SLC27A3 GLIPR1L1 ECHDC2 DLX3 COL1A1 MACROD1 GPC3 MARCHF6 ABTB3 MT2A GOSR2 MIMS2 PCED1B NPW FGFRL1 NRXN2 SLC25A14 CDA FBXL16 SOD2 GNG4 TNNT1 DNMT3B DHRS3 MCOLN2 GDF3 TSTD1 HMGCS1 MYB NPAS1 ITGB5 MAL2 THBS4 ZNF239 GPRC5C ABCA1 MFGE8 FXYD6 PITX2 HBQ1 TBC1D23 ADAP1 SLC22A17 CD320 PDE4D CLDN7 RAD51C TTC29 MIXL1 MALL ACVR1B TUBB3 INSIG1 KLHL3 CRYAB OSBPL1A RASIP1 TSPO FST PPP1R1B HFE FHL2 ELOVL6 NETO2 CNMD RAX C1orf21 SEMA6B SLC8A2 FZD8 S100A11 ANKRD35 EEF2K SMYD2 NR5A2 PKDCC MFAP3L TLE5 FGFR3 ID1 ARRB1 C9orf85 SLC15A3 ACTN3 YBX2 RHBDL3 CKMT1A MLPH COL16A1 PLIN2 UPP1 NELL2 BAZ1A ALG13 IRX3 LRIG1 PRKCB OLFML3 CBLC NPTX1 MAMDC2 NQO1 KLHL4 ADGRL1 DNALI1 DUSP5 SLC1A3 CHP2 CADPS2 IGF2BP3 GSTO1 PALM CLDN3 NMNAT2 NEDD4L NKD1 SCG5 ADCY3 CER1 STMN3 UBE2L6 TESC C1orf115 DPP7 CCDC167 ATP2A2 SKIDA1 USP9X B2M OAT PTH2 TMEM158 ANXA2 MYLIP CDH1 FAM111A NABP1 MPC1 COMTD1 RENBP SCML1 MOXD1 FEZF1 APOOL TLE4 NSUN7 LRFN5 BHLHE40 MT1F ME1 NCALD SLC16A9 THY1 EDN1 FBXO2 GNPTAB ST6GALNAC6 IGFBP4 PSME1 S100A6 ABR PHKA1 CDX1 ITPR3 SOX8 PTPRZ1 CHCHD4 HLTF IL17RB ACSL4 FSCN1 GSDMD MVD PCOLCE LDLR ACAT2 GRPR LPAR6 HLA-A NCCRP1 DNMT3L APOM TTYH1 ATP12A TAGLN2 SLC39A10 FABP7 GARIN5A PPP2R1B SP5 SREBF1 MT1X DBNDD2 SCARB2 ACSS2 CPVL ZMYM6 SUCLA2 TMEM125 ALDH3A2 MTARC1 IGSF21 PLAU TNFRSF25 CLCNKA IDO1 P4HTM UCHL5 CHODL PYCARD RDM1 DUSP10 NLRP7 AUTS2 SIX4 PRRT3 PTTG1 P2RX2 TIMP4 SATB2 MST1 PLSCR3 FGF19 ERP27 BEX1 NRIP1 PLXDC2 VAMP8 HEPH TMEM132B ASMTL SHFL MAN1C1 UQCRH SQLE PELI2 HOXB2 HESX1 LSS LAMC3 SURF6 TMEM145 SLC44A2 ADGRG2 TACSTD2 SLC2A10 SLC2A6 WNT3 SMPDL3B SDC2 MTURN PLA2G3 METTL27 EPHA1 HMGCR PPP2R2B LIMCH1 LRRN3 RIMS3 LRP11 PNMA2 ARSL FSTL1 BLOC1S4 PIEZO1 LFNG ITGA3 SUSD2 FOXA3 SELENOM MX1 HMGCS2 WFDC2 LDB2 CUZD1 NLGN4X ATP9A LHFPL6 DCLK1 TCL1B DCTN5 SIX3 SLC25A1 JARID2 TMEM54 CHST13 SGSM1 CCM2L S100A10 HOXA9 ROR2 CD24 HPGD EGR1 ASS1 ICA1 LIX1L BPNT2 RPRM ARHGAP28 LRRN2 PTGIS YPEL1 ABHD17C SCG3 NEFM LMO1 PLEKHA4 EEF1A1 TBXT MBNL3 RBP1 PLCL2 TAP1 TUBB2A GPR176 LEFTY2 TXNIP ODC1 FRZB IFRD1 PCMTD1 UROD IFITM3 PMEPA1 BRMS1 HPS1 NSG1 TMEM154 PGAP3 PPP3CA LBH SLC2A12 NUSAP1 TRIM36 SELENOV ABHD12B H2AJ ERBB3 COQ8A MEGF10 LCP1 DBI KCNAB1 OTX2 ZNF385B BIN1 BAIAP2L1 COCH EBP KATNAL2 GPC2 PAMR1 CD74 LHX2 FBXL13 CRACR2B SLC47A1 REC8 NFE2L3 LRP4 PMP22 MBP SEL1L3 EOMES FBXO21 PRODH RARRES2 HAPLN3 ODAD3 CDC50B PPM1E APCDD1 HEBP1 MAPK1IP1L ACSL3 RGS10 METRNL CMTM8 RIOK3 PRRX2 SLC27A2 LPIN1 IL27RA TMPRSS2 STARD8 CYBRD1 GARIN1B EEF1A2 DENND11 MSMO1 CGN SLC25A44 C2CD2 MPP1 ADSS1 INF2 APOA1 POLR2L P3H3 DHDH PRAC1 FDPS MACROH2A1 TXNRD2 NODAL ADORA1 CST6 PIK3R1 AXIN2 KCNS3 LAD1 CDK6 FASN GYPC GPRIN2 MAP7 KBTBD11 APOA2 NUAK1 SEPTIN3 SERPINB9 LRP5
